Gene lists read by software from the paper's tables and supplementary files (Rummagene). Names were converted to human gene symbols, whatever the organism studied; row order is not kept.

Genes (598): CGRRF1 BCL2L11 CA5B C2orf68 BRD9 FCMR C1orf56 CUL9 CHML CDCA7 CCDC40 CEP89 ASCL2 CACNA1A SACK1G CFL2 G2E3 C4orf33 CA2 CHODL CCT4 AQP3 BDH1 ATP2C1 BRD7 CLIP2 CD2BP2 CHD8 C10orf88 ATP6V1F CDKN3 ARMCX4 BCAS3 ATP6V1B2 B4GALT4 BNIP3L CDK17 CARS2 CBLL1 C8orf33 ATP11B C4orf36 CBX7 BTN3A2 CD163 CCDC28B C15orf62 CDA BLM CHIC1 BTBD3 CEP250 ATP5MG ARHGAP9 BDH2 ATP6V0C BTLA BSG DOT1L CCR9 CLIP4 CAMSAP1 CCND1 C12orf43 ATP2A3 CCDC18 ENTPD1 ASH2L CCNE2 DACH1 CBLB CHMP5 CFAP157 CD180 CSNK2A2 AXIN1 C21orf91 ATP5MF CCDC112 CHSY1 BAZ1B CCDC88C BMP2K CAMKMT ASNS COX7A2 BICD2 CAMTA1 C6orf62 CDC25B BEX3 CCDC127 BLMH CASP1 BUB3 CCR7 ATRN AREG RAB2B CPAP CDAN1 BTN3A1 CD70 CCDC71 CHST15 BAZ2B C5orf22 DRAM1 CMTM8 ATP2B1 CCDC141 CCDC93 CCDC85B CDKN2D C1orf122 COX18 C9orf43 BCL9L CCDC6 CELSR2 CALU BUD23 CD200 CCDC86 CDK4 ATM BBS2 DCT CCDC28A CACNB1 CD9 RANGRF BCAT1 C19orf18 CCR6 CASP2 CACNA1H CD14 ATF3 ATIC CABYR CCDC66 BCL7A ATP6V1D ARIH1 C12orf75 CD84 CHCHD2 CALHM2 CD7 CBR4 AVL9 HDIP1 BZW2 C5orf15 C1D BTRC ASGR1 CPSF1 ARID3B BCL2L13 AURKB CCDC102A CABLES2 ATP1B1 VMA22 CDK3 PLEKHF1 C6orf136 C1orf54 CAAP1 CAPRIN1 CENPT CSF2RB CASP3 CDK5RAP1 ARMCX2 C17orf58 CALR BID CCNH CBX5 CCND2 ASB1 CAPG CREBL2 B3GNT9 CD302 CD37 BBIP1 CLPX BCL2L14 RAP2B BLVRA CCDC12 C9orf40 CA13 AVEN CYFIP1 FXN CREB3L2 BCKDK CDC37 C1orf52 CLDN1 BRWD3 DNAI2 CAMK4 C8orf82 CPSF2 CAPN2 CLDND1 CMC2 BTAF1 C1orf74 ATP6V1H BCL2 BET1 C11orf24 BET1L CALHM6 PRDX3 CASP10 C5orf34 CACNA2D4 CD6 BORCS6 ATP5PF BLOC1S5 CCDC90B FGFR1 CHMP1A AP3M1 CA1 ARHGEF5 BTG1 CCDC71L CLIC4 BIRC5 BIN2 CKAP2 BLOC1S4 BRD4 CDH1 CACNA1C CEP192 AUNIP BAP1 CCDC88A SCARF2 CCDC97 CLN5 C4orf46 CDK5RAP2 CD1D ATP1A1 CCL5 CNTROB BCOR CAMK1D CDC14A RPS3A C16orf54 CLASP1 CLEC7A BCAP31 CD101 CALCOCO1 BORCS8 BRI3BP CIRBP CCNI C14orf132 C5orf24 C1QBP BTG3 CAB39L CARMIL2 EFCAB10 ATP8B2 CCL2 CNOT2 BPHL BRAP CD4 CARHSP1 BZW1 FLT3 CAMK2D BIN3 BEND4 BST1 BLOC1S1 ATAD5 CFAP20 CCT8 CBX6 CD47 CD8B CACNB3 B3GALNT2 ATP6AP1 C3orf38 BEX1 C2CD3 CDCA3 CSGALNACT1 CCDC117 CAMK2G CFP CAMTA2 BYSL ATF6B CD86 CARD14 CD53 C8orf76 CDKL5 C11orf21 ATRAID CPSF7 CCDC80 CARD19 CDC42BPB BAK1 CLCN7 CD83 CDK2 CD1C BTN2A1 CCDC34 CHD4 CDC20 AVPI1 BACH2 CFH B3GALT4 CCAR2 CD68 BBS5 CCT5 C19orf47 AURKA CENPL CCT3 CEP83 BABAM2 CRTC3 CD8A CD72 CD44 CARD6 BEND3 BAG6 CDC7 BRI3 DGKZ CDON ENG C6orf163 CSNK1E C2orf69 BAG1 BRCA2 AQP11 CNIH2 C6orf52 C1orf216 CCNG1 CARD11 CAMLG BSDC1 CD300LF BTG2 CD38 AUTS2 CAPN15 CCR5 CHMP3 CCNB1 CD2 FERRY3 CD164 BNIP1 CACYBP CDK2AP2 ARHGEF9 AZI2 CD320 CASD1 DRC2 CASP4 TSLIG2 BABAM1 CLIC1 BASP1 DCAF12 B4GALT1 ATF5 BMF CHURC1 CSF1R BNIP3 CLCN5 C19orf38 CHCHD5 BLCAP CFAP36 BSPRY C19orf53 CMKLR1 CCL28 BRPF1 CCDC88B CACNA2D2 CEP68 CDC123 BCAT2 CXCL16 CHMP4B BCL2A1 BOP1 DMAP1 CLIP3 C1GALT1C1 CCNG2 CHLSN CD79A CBR1 CAPN3 CAST SELPLG CAPN5 BPNT1 EHBP1 CAPN10 BANF1 CPEB1 CCNE1 CCT2 BCL10 CD3G COXFA4L3 CCNF CD74 C1orf21 BRK1 BACE1 RCSD1 ATP9B CCDC59 BTN3A3 CDKAL1 BCLAF1 B9D2 BRCA1 CHST12 BORA B2M CYB561A3 CANT1 CCT6A B3GNT2 C9orf78 ATP13A2 CLCN6 CD5 B4GALT3 CKS1B CCNDBP1 CCNA2 CHPF BPGM CAB39 ATG7 ATP8A1 BHLHE40 BAHD1 CREM CASS4 CYSLTR1 C12orf57 XTBD1 CAV1 CENPM ASMTL ARPC5 CASKIN2 ARMC7 CCNT2 CBFB COL5A2 BFAR CEACAM1 BMPR1A BSCL2 CD244 CCNB1IP1 CEP170 CCNT1 BBS10 CISH BTF3 C19orf12 CCNB2 CLPB CAPZB PLK4 CCRL2 CCHCR1 CASK CASP6 CBX4 BMP1 IL2RB BEND5 BATF DEPDC1 CEBPD CALM1 CCNY BUB1B CRIPT BTF3L4 CDC42EP3 CYP24A1 CD63 CDC42BPA CEBPG POLR3C CD40 CDK1 CD81 BCS1L CAND2 C22orf15 C1R CNPY2 ARL5A BEX2 CALCRL ARHGDIA CCR2 BCAR3 CDK20 BST2 PRMT2IP COG5 ASH1L ATXN1 BTBD1 CACNB2 BMI1 BMPR2 CD300A CARNMT1 CCNJ AXL CAPNS1 CHKA CEP85 CBFA2T2 C15orf40 ASB3 CNP BCKDHA MTNAP1 CDIPT CCDC25 CCDC51 C19orf73 ATP10D CKAP2L CYTH3 BRWD1 BIRC3 CCL4 DDX52 BCL9 CAPRIN2 ATP6V1G1 CCND3 DAAM1 EIF3K CALM3 BAIAP3 AUP1 BUB1 BIK EFNA1 DAGLB LTAP1 DLG5 ATXN1L CHI3L2 BORCS7 CDC25C CFLAR
Column: BLOODA_ADV-2025-015894-mmc3.xlsx-Gene_Sets-Unnamed_19

Genes (599): BAHD1 CD1C CCDC9B ATP8A1 COQ4 CLNS1A CD244 CLMB BTBD3 BTAF1 CDC5L CERK CA13 CCS CASP8AP2 CLSTN1 C11orf68 BMP1 BCS1L CLEC11A CEP76 ARV1 CD247 ATP6V0E1 BSG CHD7 CDCA7 CNKSR2 CPNE7 CEP290 BRD3 CEP104 CRADD CANX C1QBP BCAP31 C3AR1 CD86 CD3G CCPG1 ATP8B2 CARNS1 CARS2 BAK1 CASP1 CYP2F1 BCL2A1 BRPF1 CHTF18 CACUL1 BABAM2 CHIC1 C15orf62 CD82 CDC42 BRD8 CLPP CDK10 CCR6 CHID1 ATXN1L CHAF1B CLN8 ARRB1 CCDC6 BLVRB C9orf72 ATRAID CNPY3 CCDC25 CCDC117 CAPN1 DDX24 CRIP2 BPTF BACE1 ARLN CAPG CC2D2B CHLSN CAMK2D CD109 CSTF1 CCNL1 CAST BEND4 CANT1 BECN1 BTD ATP5PF DOT1L CCR2 BCL11B BRD9 CCDC88C CALU CCNT2 TSLIG2 CD74 BMS1 C9orf78 CASP4 CASP8 CBX4 C8orf76 CD36 COQ10A CASP2 CCSAP CDC42BPG C19orf53 EMILIN1 CEP95 CDR2 SCN8A CBX1 CD4 CDK1 BUD31 C2orf42 CCNH CHD9 CHCHD4 CREM CAMKMT MTNAP1 ATXN7 DCAF4 DLX4 CAMK2N1 BRAP CD164 BRMS1L CAPRIN2 CCDC137 CLEC2B CENPV BBS2 CCDC69 BLOC1S2 C2orf76 CAPN5 C12orf57 CAPN2 CD200 CBLB C6orf62 CPEB2 C2orf68 C10orf88 C4orf46 CKAP2 ASB13 CDK2AP1 CCDC24 CMAS CAB39L CHST15 CBY1 CD70 BCL2L2 CENPH CFP CNKSR1 BAG4 F2R DIDO1 CCL4 ATP8B4 CCR5 BICDL1 BIN1 BCL9 CHMP1B BTN3A1 C6orf89 C1orf21 CCDC102B CDC42EP4 C11orf21 CHP1 CYB561 CCND3 CALCRL BIN3 CREBL2 BMP2K CD300C CD2 CES4A C3orf52 BIVM CCNE1 CKS2 BRWD3 BATF C2orf69 CHKA CACNB1 C6orf136 COL6A1 PNPT1 DACH1 C12orf75 CASP7 BSDC1 CBFA2T2 DDB2 CD2AP CALM2 COMMD1 C5orf58 CUX1 CBR4 BTN2A1 CACFD1 BLMH CENPW AZIN1 BTN3A3 AKAP19 BLCAP CCNB2 ATP6V1D CALM3 COL6A3 BIRC5 CCNT1 CMC1 CCT6A ASCC3 CD8B CD2BP2 DUSP1 BTN3A2 CHSY1 BCL2 CACHD1 COPS6 BEST1 CCDC34 CCT7 CDK7 CAMSAP1 BTG3 ATP2A3 CACNB2 RPS6KB1 B3GALT2 DENND1B CCDC40 CCT5 BACH1 CDC37L1 BTLA CDC42EP3 CIAPIN1 CCR7 COPRS CLMN CERCAM BID CIB1 ATP1A1 CFAP20 DOCK3 CISH CHM PEX39 C9orf40 CCDC126 FEM1A ATP6AP1 CD68 CLDND1 CCDC102A CDH26 COX6C BTBD9 CALM1 CD6 C10orf143 CD274 BTF3 BCAS1 CARD9 COL5A3 FNBP4 CLK2 B3GNT5 CD302 CDADC1 SEMA5A AZI2 CENPU BSCL2 CDC27 CAPNS1 CCNI C2CD2 ATP6V1B2 DCLRE1B DISC1 COL5A2 CCDC88B CDKN2D CGAS CUL9 ATG13 CAMKK1 PML CCND2 CA5B C9orf85 BCL6 ARL6IP6 CEMIP BLZF1 ATG10 CD38 CD5 CDV3 BORCS6 AURKAIP1 CCT2 CD44 CD55 BEX3 CREB5 CTDSP1 CLASRP CTSW C16orf95 CTSS CLEC12A CASP10 BPGM CCNL2 B2M CDC14A C1orf56 B4GALT4 DCTPP1 CD226 BRD4 ATP6V1A DHX16 CDC20 CD40LG CD160 BCAS2 CDKN1A DNAJC30 CARD19 CYLD CRNKL1 CD300A C5orf22 C19orf38 C3orf38 CEP89 CABLES2 CEP78 C1orf174 C1orf74 BCL2L12 CD7 CCT4 CDK2 CCDC167 ARNT C11orf24 CSTB C17orf75 BDP1 BRK1 BZW2 BORCS7 ASB8 CHD4 BRIP1 ARHGAP21 CCDC125 CALHM6 CCNC CMIP CC2D1A CHST2 AZIN2 CAPS2 POU2AF1 B3GAT1 ARMCX3 CDC16 CLIP3 CARD6 ARID5B CCDC71L C5orf24 CDC25B CEP135 CCDC18 CIRBP CDCA7L ATP6AP2 ASAP1 BPNT1 CNBD2 BNIP3L CCDC85B CD52 CBX7 ARF4 CFAP184 FBXL19 BMPR1A C1GALT1C1 CCDC157 BUB1 CELF2 CIZ1 BANP BST2 CRLF3 BUB1B EPPK1 CHEK2 CRYGS CAMTA1 CEP83 CDT1 CCDC28A CAPRIN1 CDKN3 CFH RAB8B BKGD ATP1B1 C2CD3 BMPR2 CAV1 CDK5RAP3 ATP2B4 CDK5R1 FERRY3 CAND1 CCNK VMA22 CD47 CYBB C1GALT1 AVEN ESM1 BAZ2B CD69 PRMT3 CDKN2AIP RASD1 C22orf39 COPS5 BARD1 CASP6 CCM2 ATXN10 BTG2 CNNM2 CH25H BCL9L C19orf12 DNAH10 B4GALT5 BTG1 BAZ1A C8orf88 B3GNT8 BTK B3GNT2 BPHL CCDC144A CCNA2 CAPZB CD248 BIK CD8A CHST7 CCDC93 DNMT3A EHD3 CAMK4 CALR ATP5MF BET1 BEX4 ATM CAT CD9 CAD CCDC171 C8orf82 DPY19L1 CCDC120 CTNNAL1 BLVRA CDC23 CCL20 GFI1 ATXN1 CCDC152 CCDC81 ATIC CENPO CCNG2 FUT2 RASA1 CDK2AP2 CKB CELF1 BBOF1 BSPRY C1orf122 DUSP5 CAND2 CNOT1 CRY2 BICD2 B3GALNT1 CHRM3 CCNG1 BOP1 ATP5MC1 CLIP2 CBFB CDKL1 CEBPD CCDC186 CA2 CDC14B CCDC106 KCNK12 FBXO36 CBR1 GEMIN4 CACNA2D2 EPM2AIP1 B3GNT7 C1orf52 CTSK CACNA1A CD79B BLOC1S5 CDK4 CAMSAP2 CACNA1H BEX1 C6orf120 DNAH17 AURKC CYP27A1 CALCOCO2 CCDC47 BLM C1orf54 BBS10 C19orf73 CD37 BAZ2A BHLHE40 CCDC86 CAP1 CCL5 ASGR2 CD81 FSAF1 C16orf54 CDC73 CCR1 CITED2 BCL2L1 CASP3 POU5F2 DRC2 BIRC3 CD84 CCRL2 BRMS1 CALCOCO1 COMTD1 CCDC12 CCDC141 C19orf44 CCT3 BTBD7 C18orf54 C17orf67 CDC25C CDCA2 CUL4A C11orf71 CXCR3
Column: BLOODA_ADV-2025-015894-mmc3.xlsx-Gene_Sets-Unnamed_20

Genes (611): CKS1B BCL11B CD86 CARMIL1 CPAP CEP19 BCAT1 CYP2J2 FERRY3 C1GALT1 FAM228B ASF1A COL5A3 BET1 DCUN1D5 COQ3 COMTD1 CETN2 ARHGAP35 CCDC93 COX20 DRC12 CDC73 CTSK DPH7 BRAP CITED2 CXCR3 CHCHD4 AXIN1 COMMD6 CCNL2 CCDC121 IFT80 EXOC8 CARNMT1 CBX1 CDK19 CFH ATP5PO C1orf162 DUSP18 PROCR CDCA2 CFAP184 C5AR1 EXO5 CD300LF CCL5 CD2BP2 DHRSX CARNS1 CCDC85B ATP6AP1 CD2AP CALU CCR2 BBS1 CFLAR BSG CRYBG3 CALHM2 CAP1 CGRRF1 BRSK1 CD44 CASP10 CHST15 CAT BRF1 CACFD1 C10orf88 CBL CCDC59 CCNB2 CES4A BACE1 ATP5MC3 DLGAP3 C1orf50 CD69 CAMSAP2 ATXN10 C1orf52 CCDC28B CAPZA2 CD68 BRK1 RRAGB BPNT1 CCNB1 CES1 C3AR1 CD40 CCDC107 BLVRA BUD23 COXFA4L3 CMTM8 DECR2 CAMKMT CCNE1 CPNE1 CD99 C16orf54 CIPC CCNDBP1 CD4 BUB3 C5 CDKN2C BBS2 BLMH DPH1 CDK12 BID BRD7 CACNA2D2 CREG1 CCDC9B AUH ASF1B BCKDK CD48 CD151 CDC123 C18orf54 CD302 CYTH2 ATXN1L CDKN2D CD244 CCDC6 BCL2A1 GCH1 VMA22 CLN8 C19orf38 BMF C2orf68 CBX5 CPSF2 FSAF1 BAHD1 CBLL1 CD200R1 GPR183 CAPN7 BRWD1 CHD3 BOLA1 CD300A BUD31 CCDC127 C6orf120 CPPED1 SETD6 BLVRB ATXN1 CKAP2L CRYBG1 CCT2 CIC CDC25C DUSP4 CCNB1IP1 CDC20 CKAP4 CD247 EDARADD C12orf75 CAMKK2 CCDC80 BTG1 BTK CHI3L2 ATP2B1 CBX7 CCNI CD93 CD79A B4GALT1 CFAP36 CEP89 CRIM1 DCBLD1 ASRGL1 DPCD CENPC COX4I1 CD200 CEP120 ATP6V0D1 CLASRP CDC6 CDK5R1 CERS6 BTN3A1 CENPM CAPG CHCHD7 CUL1 CAPS2 CHCHD3 CERK CIRBP CD320 CA2 ARPC3 CLDN1 BIRC5 FXR2 CTSZ CDC16 CARD6 CPNE5 CDKL1 CBX8 DNAJC25 BBX BCL6 C2orf76 BSDC1 CACNB3 CCT5 CD28 CCND3 CCND1 DTHD1 CEP128 BHLHE40 BMS1 CASP7 CDCA8 CCT6A ASB8 C3orf38 CA13 BABAM1 CDC5L CASP3 CD84 CCDC9 CHERP CD3G ERCC6 COLGALT1 CLIP4 RANBP9 CCDC38 CALCRL QTGAL ATP2A2 CMIP DDX60 CYTIP ATXN7 CDV3 C1D CD79B CDC42EP2 CDK1 BATF DLGAP1 EEPD1 CCT4 MISO1 CIB1 RBM28 CYB5R5 CCR6 CLOCK BEND3 CEBPD C1R ATG4C CD6 BCL2L1 ARFGEF2 CFAP53 BOD1L1 CD3D ATP8B2 BSCL2 BSPRY CTDSP2 DNA2 AURKA COL18A1 CARD19 C2orf92 CXCR6 CLK1 C9orf72 C1orf198 PNN CD81 CISD1 BEST1 ATP10A PRMT2IP CD8A CCR5 BTF3L4 CAB39L CCDC88A BRSK2 DORIP1 CCNE2 CDC14B CD46 CCDC136 CNBP CEBPZ CATSPERG CAPNS1 BTBD8 CHPF2 CABIN1 C21orf91 C11orf68 CALCB CEP70 CSF2RA CCDC88B BBS9 CELA1 CXCR4 BNIP1 CALR CD96 CEP170B CBFB C12orf57 CCT3 CATSPER2 CDC42EP3 BTD PPA2 SIRAL1 CD82 CARHSP1 CALCOCO1 CCDC32 CNPY2 BMPR2 C11orf65 CLHC1 CAB39 CEP97 CFAP263 CAPN3 CCDC90B C11orf21 CLDND1 DLC1 BRF2 C1orf216 ASB15 CENPW CHAMP1 CCDC50 CCDC184 CARMIL2 CTSH DNAJC6 CDK5RAP2 C8orf76 AVEN CKAP2 ATP6V1E1 CD55 CCS CDK18 CCDC137 POLR3F B3GNT9 CAPZB CASP8 SCO2 CDH1 CHST10 DAB2 CD47 CDK2 CNOT2 CMPK2 CA11 BMP8B DNAJB1 C11orf71 CBR4 BNIP3L CDYL CENPU DIP2B BIN2 CBR1 GPX2 CACNB2 CC2D1B CASP1 CAST CCDC106 BTG2 ATP5ME CLEC7A CHRNE BCL3 C1orf174 CDK6 CEBPB C1orf115 CCR1 C4orf46 CCDC174 CDK20 COA4 CBLB COL5A2 CENPQ CCRL2 CAPN15 CALM2 BIRC3 CC2D1A ATXN2 CAND1 B3GALT4 C19orf25 FLVCR2 CDC42SE2 CLMB CNOT6L FAM149A CD99L2 BCL7B CD63 CTU1 CCNH CLYBL CD274 C2CD2 CRISPLD2 C4orf36 CHN2 BAG2 CD38 CHTOP CAMK1D CHSY1 CD8B CCDC146 C1GALT1C1 CCDC34 CD74 CCDC82 CAMK1 CCDC159 BTF3 CAMK2N1 CIT C19orf12 CDK9 CA1 CHD1L CCDC86 CCDC18 CAMSAP1 CAMKK1 CDK16 CDK2AP2 CDKN1C BUB1 CDC34 BTN3A2 CISH CD40LG BTN3A3 CAMK2G CHRAC1 ARV1 CCDC25 BEX3 CEP72 CCDC62 CXXC5 CHCHD10 BIN1 BRI3 BANF1 BRAT1 FEZ1 BCL7C BTBD6 CIITA CASC3 CACYBP ATP5MF BCAS1 BRWD3 CD52 ATP11A CEP55 CD27 CAPN2 DAB1 BST2 CXCL2 COTL1 C1orf54 C17orf75 CA5B BPHL BUB1B ATF1 BCAR3 CD109 ATP9A CLU DOLK C19orf18 CRYBG2 DSE BTBD10 CCDC141 CAMK4 CD180 RMP24 CAAP1 CDC14A BZW2 XTBD1 C5orf15 COX19 CALM3 CDC37L1 CORO1A COPB2 CLPX CASP4 C5orf34 ENC1 CLN5 BOLA3 CCNG2 CCR7 CYTH1 CHD7 CDC7 CDCA7L CDYL2 CDK4 CANT1 CDKN2A CDC45 CD72 BAG4 C9orf43 CFL2 CAMLG CMTM7 CENPA CEP250 CD9 C14orf119 PGCKA1 CC2D2A CCL4 CCND2 CIDEB CBY1 BORCS6 MTNAP1 BLOC1S1 COX17 ATXN7L1 BEND4 CANX CDCA3 KIF19 CDH4 CD2 CDK2AP1 BAZ2A CCNF BCO2 CRY1 BAG3 CD70 PPME1 DNM3 CCNA2 COX7C CEP112 COMMD9 CAPZA1 FBXO36 CD83 CDC25B CLPTM1 CRIP1 CHMP2B CHMP3 RCOR1 CHD1 CCDC122 BLOC1S5 BAZ2B CHURC1 DCBLD2
Column: BLOODA_ADV-2025-015894-mmc3.xlsx-Gene_Sets-Unnamed_21

Genes (610): CD82 DCTN1 CYP24A1 CDK11A CELA1 CDK16 C8orf33 CORO6 C2CD5 COQ8A BUB3 CCDC47 CCND1 CRYBG1 ATG16L1 CHPT1 SF3A2 PPP1R16B BCL6 DNAJB9 CAPN3 CCDC91 DRAXIN CMPK1 CALR CD3G CDC37L1 MCTP2 CDC25B CCL4 CHM CENPM CCRL2 CEP250 CDC27 CD226 CCDC69 BCL2 CRYGS CLCF1 CARHSP1 CDK8 CCR5 CERS2 CAPN2 CHCHD1 CALCB CCHCR1 CCDC28B C10orf88 CCND3 ENTPD5 CIITA BATF C8orf76 CTSK CDK2AP1 BASP1 DPH3 CEP78 CD247 CARD19 C9orf72 CENPK CSNK1D C19orf73 GTPBP3 CCT8 CKS2 CES4A CCNA2 ATP6V1F CCR9 CHSY1 BMP2K C4orf46 CDKN1B PSMA2 DHTKD1 C1S CCL20 CCNF BLOC1S1 CSK ARMCX1 DUSP8 CEP44 CHMP4B BAZ2B C1QBP CACUL1 ATP8B4 BAK1 CAMK2N1 CLPB CH25H CA5B COXFA4L3 CD53 CD48 CPEB2 CAMK4 CD9 CACNA1I CCDC71 C9orf43 VMA22 C22orf39 CDCA5 CDK2AP2 CD4 CMSS1 CNNM2 DBN1 B3GNT8 ATXN7L3 CBX5 CDC20 CD1D GPR35 C1orf54 CNTNAP1 CHST11 CHD9 CBX2 CEBPD CPEB4 ATP6V0A1 CDKAL1 CAMK1 CAMKK1 BACE1 CHCHD3 BHLHE40 CEMIP CHST15 ATXN7 BUB1B CD40 CCDC159 ARHGEF19 ATRN DBNDD2 BTRC CD99 BIRC5 C9orf78 C1orf198 FOXB1 CARF CCL2 CAP1 CD2BP2 CAMK2G CITED2 CCDC71L CASP4 CMTM3 CREB3L2 CRIP1 DDHD1 CORO1B EPSTI1 C11orf71 BRCC3 CASS4 CAND1 CDKN2A FAR2 C2orf69 CENPC EID2B C1D CAT CBX7 CD7 BMF CMTM6 DRC12 BLOC1S6 CD52 CBFB FERRY3 BIK CDKL2 CCNL1 CRLS1 CEP128 CALD1 CACNB3 BCL11A CD300C CAST BTG2 CCDC117 C1orf159 CD109 CA2 CCT3 CCNJ CCT4 CCZ1 CD274 CDCA7 BEND4 COX5B COMMD9 CENPL CDK2 CERS6 CCDC77 CYP2F1 CCDC50 CCNT1 PPP1R13L CCDC102A CMPK2 CCT6B CCDC9B CEP152 CACYBP CCDC82 CGAS CHD2 DORIP1 CLDND1 CHKA CDKN3 CASK GIT1 CST7 C16orf54 BLZF1 CAMK1D DDX6 BCL11B CXCL3 CD79B CCDC88A CPNE2 DENR CDIP1 CANX CKAP2L CDK1 CD300LB CREB3 PNPT1 BLOC1S2 CENPU C8orf58 CD3D CYB5R4 CYP2R1 ATG4D C12orf75 CASP2 FAM110A CLCN2 CD55 CTSC EFR3A DDX46 BCL2L15 CHN1 CDNF CFAP20 CCNG2 CDC73 CALU BCAT2 ATP8B2 ATRX C1orf21 RRM2B CD40LG CBR1 CCR7 CCNG1 C6orf62 ATP8A1 CCAR2 CDC14A BEST1 CAMTA2 DUSP16 BAG1 CEP63 CRADD CALM1 CHP1 SPTBN1 CARM1 CD320 CEP68 CASP7 CDYL2 BLVRB COMMD3 COLGALT1 C1orf174 CDC45 BCDIN3D CPXM1 CDC16 CXCL2 BRD7 CD47 C1orf52 CD160 AURKAIP1 DEPDC1B CCR1 CCNDBP1 CDK5 CBX4 CD99L2 C5orf34 XTBD1 CARD6 CCNB1IP1 CDC14B B3GNT2 CEP170 CDHR3 DENND2C CLEC11A CKAP2 CFLAR CFH CCDC24 CAPN12 CYTH2 BRD9 CYB561 BCL2A1 CDC6 CALHM2 CCND2 CPT2 CDKN1A DPP4 BUD23 CFDP1 CAPN7 GNG8 CENPF ATP2B4 BAX CCS EREG CDCA7L CALCOCO2 BRMS1 DHX8 COX5A BAZ1A CC2D1A CNDP2 CACHD1 BRWD1 CCDC34 BZW2 C12orf76 CPT1A CCT5 CNP BEX2 CDIPT CASP1 CD8A BICRA CCP110 CISD1 CAMKMT AUTS2 CD38 CDC123 CARMIL3 CALHM6 BTG3 CD302 C15orf61 DNPH1 CLEC4E ATP10D CROT ATXN7L3B CALCOCO1 EEF1G CCDC124 ATPAF1 CCNY REM2 BAG4 CKB CERS4 CD59 FTO CDON BTAF1 BTN3A3 BCL2L11 GLCCI1 CCT2 CEBPZ RBPMS CPD DNASE2 COX6C CD68 CBLB CREG1 CDKN2B C1orf56 FAM168B BIN2 CETN3 CCNT2 CD44 CAPZA1 BLK CCR6 CASP6 CEP76 CADM1 TSLIG2 CDH1 CPNE3 C1orf122 CHD3 C3orf18 CHCHD10 CD80 CAPN15 CD27 BRD4 BBS10 C19orf12 CD28 CDC42EP4 SECISBP2 CCT6A CHAC2 CD58 CHERP CAPN10 CMKLR1 CLOCK CCDC86 C11orf21 BSCL2 BMPR2 BSDC1 CERS5 CBR3 RANGRF CCDC6 BTBD7 BTG1 ASAP1 CCNI CMTM7 BTF3 COMMD8 BRAP CA6 CNKSR1 CCNE1 CCNE2 CCM2 DBF4 CSF1 CDC42BPG CCDC97 CDC42EP3 CAPZB CCNB2 DDA1 CARNS1 BNIP3L COX4I1 CNST CD83 EHMT1 CYB561D1 C1orf50 CC2D1B CHAF1B CD81 ASGR1 CCDC92 CCR2 RMP24 DERA CDC23 CDK13 CAPNS1 CES1 DUSP4 CRACR2A DUSP5 CDK20 CCDC25 CCNK CACNA1C CD84 BCL7B COX8A CAMSAP1 PPP1R11 MISO1 CCT7 CDK4 CHAMP1 BST1 C2CD2 CSRNP2 CASP8 CCDC186 C6orf89 CNOT11 CD93 CXCR6 CDK3 ATP1A1 CENPB CSNK1E DTX3L BET1 CDC7 CD14 CHAC1 FBF1 BOLA3 CELF2 CNOT4 CLNS1A CCNL2 CD72 CEP85L CAPG CCDC180 BBS9 AKAP19 CWC22 CD74 CLIC3 CCSER2 CAMKK2 DLG3 CAAP1 C19orf38 CDC5L CTSS CBX6 ARPP19 CNR2 CANT1 DCTN4 FCHO1 CNN3 ATXN7L1 CCDC90B CCDC137 CAPZA2 CLK4 C3AR1 BDH1 C1GALT1C1 COL6A1 BLVRA CARNMT1 CDYL BCL3 CPSF6 ATXN1L C21orf91 DXO CCDC141 BBOF1 BTBD3 EDAR CCDC93 CKS1B CLCN3 EIF2AK3 CENPV CYFIP1 CISH CD300LF CAPRIN2 CLASRP CCDC9 BAD CENPS CHURC1 ASF1A CCL5 CSNK2A1 CCDC174 CALB1 DBNL CLEC4A CEP85 BTBD2 PRMT2IP CD86 CD200 BTN2A1
Column: BLOODA_ADV-2025-015894-mmc3.xlsx-Gene_Sets-Unnamed_22

Genes (603): CLDN12 C8orf33 GLRX2 C11orf21 CCDC134 EDN1 CDC34 DGAT1 CEBPG CD226 CXCR3 CELA1 BCR CAT CCNB1IP1 BID DGAT2 CSK CMAS CCND3 CNKSR2 BRPF1 CAST CDCA5 CBX1 CYP4V2 CAMSAP2 CD109 CLEC4E CCDC88C CLN3 CBFA2T2 BCL2L12 CLEC2D CHST11 CCDC71L BCAR3 CNP CEP170B CHMP2A DNAH8 BTLA CENPS GPR25 CNDP2 CCR2 CENPW CALHM6 ASNS ERBB2 BIN1 BIRC3 CD247 CIAO1 CD82 C3AR1 RPL5 CDC25B CTDSP2 CCR6 EPN2 CBL C9orf85 CDK4 XTBD1 CTTN FOXP4 CD248 CDKN2C BICRA EHMT1 CHCHD3 COX17 BTAF1 EFNA4 PPP2R2A CBR3 COPRS CCL4 CENPE CCDC62 SLC16A4 CHD7 DYRK4 C8orf82 CTSK CD96 CPT2 EOGT CTNS CASP4 CES1 FXYD2 C1orf122 CPVL CD68 CHCHD6 CDKN1A CENPV CYP2U1 CHD1 CASS4 BCL6 C9orf40 C1orf162 C8orf76 CD9 BRIX1 CHURC1 CHST15 CRCP CHCHD5 CLSTN1 B3GALT4 BEND5 BCL9L BEX3 CEP41 CRNKL1 CDKN2B CPNE2 CD200R1 CD3E CDK20 CDC45 BTBD6 CACNA2D2 FXYD1 CRYL1 RAP2B CD300LB CIRBP CNOT9 CD69 CRYBG2 CD160 DDX54 CCRL2 CDCA2 CHAF1B CDR2 CCR10 CACNB3 CD63 CDK2 ARIH1 CD28 CORO7 EIF6 CD40 CD33 CD86 CCT5 CASP6 ATG2B GDF11 CHCHD10 CCDC126 CAPNS1 CLPTM1 CLINT1 CLEC10A C9orf72 CCNF CAPN2 CMTM4 CEBPZ CGAS CCDC141 CCDC28B C19orf12 BZW2 C1orf21 BBS1 DNAJC13 DHX32 POLR3F CNOT3 CDYL2 CDK11B CERS6 BCL11A COL1A1 CDK5 BRD8 CCDC12 CPD BATF CD99 CERK RHOH DENND5A CABIN1 CBR4 CAV1 CDC25C CCDC77 CPNE8 CPSF2 CCNE1 CD320 BACH1 CCR8 CCNL2 CDCA3 CSGALNACT2 CCNT1 CARMIL1 BLVRA BLOC1S5 BACH2 FGL2 MEGF6 CD58 BRAP CENPM BCL2L14 BRWD3 CIDEB CA6 ARLN CD83 CELF2 CTSW C4orf36 C1orf174 CASK CD59 CSF1 DCAF4 ENOPH1 PPP1R16B CACNB1 CKAP2L CASP8AP2 BLVRB CDKN1C DIABLO CEP85 CD3D ECT2 BRI3 FANCD2 DDX19A GPR84 CXCL8 CBX2 CHKB CLIP2 CEBPB CCDC85B CARNMT1 COX5B CCDC30 ATP10D BEND4 CNST CHRAC1 CCDC18 CCDC91 COQ5 CDC20 CALR CD44 CTNNAL1 PSMG2 CRISPLD2 AKAP19 CINP CAPN5 CNNM3 CHMP5 BTG3 C9orf78 ATXN3 CD27 CARS2 CHAC2 CCDC47 CARHSP1 CD5 COX16 CLCN7 CCNQ C2orf69 CMTM7 IGFBP3 COPB1 CSF3R CAMK1 CTSD DEPTOR DIS3L CCDC6 DRAXIN BKGD CCDC191 COMMD3 CD79B CENPL COMMD4 CCT3 EDEM1 CCDC120 CD3G CYB561 CHD2 CGN ATXN7L3B CLCN2 CD163 CCDC117 CHIC1 BTBD10 CD72 SEMA4A CDCA4 CDIPT DNAJA1 DCLRE1A CTDSP1 DNAJB9 BUB1 CDK9 CGGBP1 CCNL1 CSTF3 BARD1 CLUH CAPN1 DDIT4 CPNE5 CTSB CD36 BCKDHB BPHL CALCOCO1 CD99L2 CAPN12 C2CD5 DAB2 CAPG CD244 CCR4 CCND2 BTBD1 CD8B DTX1 C2CD2 CDK3 CEP164 DDA1 CDK12 CSE1L CFL2 CEP290 DNAJC14 CST7 COPZ2 B4GALT5 COA5 BSCL2 C3orf38 CHD6 CAMTA1 C17orf58 CCL20 CMTR2 CAPN15 BCL2L2 CANX DGKE BANP ATXN10 CD4 CDKN2D CD70 CCDC146 CCT7 CFAP97 CBX8 CAND1 CEP68 BIRC2 C14orf119 DTNB CYTH3 BRK1 BUB3 CLIC3 CISH CCDC82 CBR1 CD38 CNOT6L HDIP1 CCDC112 CDC42EP2 ATF7 DRC12 EFHD1 CALB1 CRK BRF2 CLDN7 CCDC106 DCTD BHLHE40 DNAJC3 C1QBP C1QTNF3 CD93 CAD CACNA1A CKS2 COX6A1 CNN2 CHKA CHERP CCDC90B BCL7A CALCRL CARMIL2 CACNA1C CTCF FBXO33 CRLF3 DGKD CD180 GNG8 CD47 CH25H CDK19 CCPG1 C12orf75 CSTB CASD1 CSRNP1 CD7 PPP1R16A CCR5 C19orf53 ATP6V0B CPEB2 CCR9 ATF2 CD52 CLIC4 CDC23 CD1D CA5B COA3 CBX5 CHRNG DDX11 CLN6 C21orf91 CCL2 BRD9 CC2D2A CDK2AP2 CD6 CCR7 CD48 CLK3 REM2 CARD19 CCDC34 BICRAL CNOT2 CERS2 CDK7 CD274 CAMKK2 ATP8B2 CD200 CD40LG CLNK BIRC5 CACNA1H CEP95 CASP7 BRWD1 CC2D1B CD8A CD300A DIXDC1 CCT6A CCDC28A CREB1 COPG2 CCNH CD80 CBFB CCT4 BTG1 CITED2 CAMK1D CDKN1B ATRN CEP63 CADM1 CLK1 CAMK2N1 CCL5 BCAP29 CHAMP1 CGRRF1 CANT1 CCSER2 CCHCR1 CFAP184 CEP57L1 CHMP7 ESYT2 BMP2K BTN3A1 FBXO41 IFT38 CENPK CAMSAP1 CKAP2 CYB5B CD81 CD74 BTBD8 CHCHD2 CARD14 COG1 ATXN1 CDC14A CASP9 CD53 CRYBG3 CASP1 CBY1 CEP135 CDC42EP3 C18orf32 ENTPD7 BICDL1 COL18A1 CEP76 BCKDHA BRCA1 CCNB2 FZD3 C14orf132 EFCAB10 DDX5 CENPF CCDC93 CASP3 DBT CBX7 COQ10A CCL28 CERS5 CKAP4 CAPZB CD300C SAMD12 CCDC9 ASGR2 COMTD1 CCDC86 CD2AP CYP3A5 DDR2 CDK2AP1 C14orf93 CCNA2 CA2 CEP350 C2orf42 CA13 CHIC2 CCT2 CACUL1 CDC123 CPNE1 CD79A COTL1 CDC42SE1 CLSPN CCNE2 DUSP1 DDX60L CAMK2D CNOT4 CAB39L C4orf46 C15orf61 COG2 CCDC88A GALR2 CCNY COQ10B QTGAL CKS1B CCNI CD84 CFH
Column: BLOODA_ADV-2025-015894-mmc3.xlsx-Gene_Sets-Unnamed_23

Genes (589): CRLF3 DRC2 CIDEB CD9 CD40 CASC3 CDK19 CCNL1 EML5 CFL2 CCNE1 CCPG1 CCDC186 DLX4 COX6A1 CEBPB CCDC51 CCDC152 ATP6V1A BIRC3 BAMBI CISD3 FBXL16 CD86 BCL6 CAMKMT CDH23 DNAH6 ELL CCNA2 DENND6B CELA1 GNA15 COPB2 CD3G CALR CCDC82 CD28 CMTM6 CD93 CIRBP CHAF1B DDX27 CD70 CCR5 CSF1R RENBP FAR2 CDC14B BTG2 CAPZB CMTM7 CKAP2L CHD3 DERL1 CD53 CHCHD7 CD8A CHD8 CMKLR1 CITED4 CIT RASD1 CETN2 CCNB1IP1 CCDC86 CLEC16A CHEK1 CCDC120 ATP5MC1 CPNE3 BRF2 DLST CAD CHD1L C12orf75 CARD19 CD79B CD5 CD44 CYBB DTWD1 CDIP1 BCCIP CTBS ATP13A2 PRAF2 BAX CAPRIN1 COPS3 CCDC88B CAMKK1 CDKN2B CUBN CCHCR1 VMA22 DGKD CNN3 CBX3 CDK11B CD55 CLK1 CHD2 CR2 CADM1 CCDC12 CD163 CBX4 CENPU CARNS1 ATP6AP1 GLT1D1 CD302 CBX1 CD59 CMTM4 CDK5RAP1 CSK CDC34 CCS CDCA8 DHCR24 COQ8A COA3 CPD CCDC34 C10orf88 DNM2 COL9A2 CBL CLNS1A CHD4 CHD1 CIZ1 CNBD2 CTSK CCND1 CUL2 CDC37 CHMP6 CDC42EP4 BLM BAIAP2 C18orf32 COX7C CX3CR1 GNPTAB DSEL CDS2 CDK2 CHML CST7 CEP152 CTNS CCRL2 CORO2A CFAP97 ATP6V0D1 CNST CHMP1B CAVIN2 CENPE CDK1 PPP2R2A CDC25B CASP1 COMMD6 EPC1 CLCN5 GPATCH8 C5orf34 COL11A2 BSDC1 CAMK4 CDC20 CRTAM CD2BP2 EPPK1 HACD4 CBX6 CCND2 CERK CDC42BPB FXYD1 BRK1 CKAP2 PRAM1 CPNE8 CCR2 CHST10 FSAF1 CFDP1 CD248 CDC73 CHDH CASZ1 CDKN1A CD247 CNP CMSS1 BTBD9 BLCAP CNPY2 DENND5A CAB39L CARMIL1 BIRC5 CDC37L1 CACFD1 CIC CASP10 CD74 CDKL5 COP1 CD7 GAB3 CKS2 DGKH C12orf43 DDIT4 CARNMT1 CCR7 CAMSAP2 CDKN2D CHST12 CTSH CD84 CEPT1 CDK5R1 DHX58 CACTIN EVA1C CDIPT CSRP2 BCDIN3D CD48 CPSF6 CPT1A CPEB1 CEP126 CAV1 CELSR1 DHFR CLDN7 CD160 BIN1 CCR9 CD8B CHCHD10 CD82 CARM1 CTSA BRCA1 CLEC7A CDH1 CHCHD4 CNKSR1 COG4 CNKSR2 CLCF1 CCNF CSNK1E AUTS2 BASP1 DNAJC11 CRK CCNH BLVRB CCDC126 CYP2F1 CD81 CALM1 CASP4 DCTN3 CHMP7 CENPK CREBRF CD37 CCR10 GPR137B C2CD5 CLASRP BTG1 CCNE2 CBR3 CPVL CD58 CNOT8 CLU CASP8 DUSP3 CHIC1 CD3D CHST2 CNIH2 CKS1B CSGALNACT1 COPS6 CD47 C1orf198 BST1 DMPK CLBA1 BTF3 CANT1 BMI1 CD83 CCDC28B CD38 CD96 CLTB CFLAR CCL4 DOCK3 CAPN5 CKAP5 CFAP20 CASP7 CDC14A CRAMP1 DECR1 CLPP H6PD BMPR2 CD1D CMTR2 CNPY3 COL5A2 CD244 CCDC9 DCAF10 DMXL1 BST2 CLCN6 EEPD1 COX7B CCNG2 ATG2B EFNA1 EPOR CDC42BPA SEMA6A CISH CD3E DRAXIN CASK CBX2 CAST CDKN2A CREBL2 CEP104 ATPAF2 CDC6 COA5 CEP170 CYFIP2 BORCS7 CANX CD69 DDR1 CHCHD3 RIT1 CDC123 CEP68 CCNY BCL11B CMPK1 CACNA1C C3orf18 CCNI CHLSN CDK2AP1 CCNB2 CA2 BBS9 COG6 CPSF4 RMP24 CD274 CHST7 BSCL2 BID CCT8 CALCOCO2 CHCHD5 CD164 CAPN10 DKK3 CCDC50 DAZAP2 CTDP1 C1S BTLA CCNDBP1 CBX7 CLPTM1 CCDC85B CCDC150 CBLB CD72 DDR2 DNAJB1 BHLHE40 CLIP1 GATA6 CDC16 BCOR CELF1 COL6A2 PSRC1 CCDC141 CBLN3 SARS2 CERS6 CCDC171 CDK4 CCDC88C CENPV CAMK1 CCM2 CPQ CHFR CD36 CD300A DNPEP CACUL1 CDS1 DOLPP1 CERCAM BCAP31 CALU CCDC14 DPEP2 C11orf21 CAMK1D CD300LF BPTF C5orf15 CXCR4 CCDC6 EPM2A CAPNS1 CREB5 CCDC124 CTSS CD2AP CAB39 CDC42BPG CSNK2A1 EFCAB11 CEBPG CD300C CLK4 COXFA4L3 COX7A2 BNIP3L CD2 CD200 COPRS CC2D1B EPHA4 CDK17 CCDC90B CTDNEP1 CD63 CD46 CHURC1 CHRNE CLIC4 CFAP157 CXCL2 CITED2 POP7 CCDC69 CAPZA1 EPS8L2 CHI3L2 GATAD2B COIL CEP70 CERS3 BTBD7 CMTM3 CDC27 BIN3 CDK7 C18orf54 CAMK2G CCR6 CHAC2 CCDC80 CTRC CARD9 CES1 CCDC146 C9orf40 CEACAM21 CNNM2 B3GALNT2 CCND3 CCNYL1 CCNL2 C8orf76 RIPOR2 CAPN2 KDM2A DISC1 CYB5R3 CDKN1C CEBPD DCAF5 EHMT1 CHRM3 EXOC8 BZW2 CORO7 CMIP DLG5 CHKA BAG3 CDCA7L ZBED11 CYB561 CCP110 CPA5 CDCA3 CMPK2 DNAH17 SLC1A5 CFP C3orf52 CD4 CLEC11A BCL2L14 CIAO1 CARD6 CBFB CABLES2 CYTIP DBN1 LTAP1 CALCRL CAP1 CCSER2 CHERP CD27 COL1A1 DHX35 CBFA2T2 ASB15 CEMIP EIF4EBP1 CAMKK2 CD151 CACNA2D2 GADD45B CDC45 CLUH CBX5 B4GALT1 CAT BRIP1 CCT2 DMAC2 BEND5 B3GNT8 CCDC71L C6orf120 CUTA CHD7 BICD2 C1orf122 MORN4 CSRP1 CSF2RA CETN3 CCNJ DNAH10 CENPH CNTD1 HACE1 C2orf68 C1orf216 BMP2K DCAF15 BCL2L11 CPSF2 CTSD CDC25C
Column: BLOODA_ADV-2025-015894-mmc3.xlsx-Gene_Sets-Unnamed_24

Genes (597): CDCA2 CMPK1 BCAS3 CDKN2C CUL7 CMTM4 PYHIN1 CCDC28B CES1 CHURC1 CCNB2 CCDC12 DVL2 CDKN1C CKAP2 DHPS CXorf38 ASB3 CHKA CHST10 BRD1 CDK2AP1 BEND4 BRAF DHX33 CDC73 CCR7 CSAD CLIP1 ATXN2 CCDC152 CASD1 CCDC181 DDIT4 CCND2 CDH1 CLIC5 CPSF2 DNM2 CEBPZOS CDC25B CCT6A CAMTA1 CDS2 GPCPD1 CD81 EPB41L3 C2CD2 CBX7 CNR2 CR2 CTDSPL2 CCAR1 CLEC7A DNAAF2 CAPZA2 CRLF3 CEP83 CLYBL CCDC117 CTPS1 COMMD7 DDX52 C8orf33 CD244 CNPY4 CNTNAP1 CASC3 DNAJB2 CCNT2 CDK17 DBF4 CRYL1 CD55 FERMT2 CFAP36 CD226 CFAP97 ESRP2 CBLB COQ10A CASP7 GOLGA4 CXXC5 GOLPH3 CRIM1 BIVM CPSF4 CGGBP1 CHMP6 CMTM8 DSC1 CELF2 CNOT11 CTNNA1 CD300LF CDC42BPG CENPV DENND1A CRLS1 CSF1 BLOC1S5 SCARF2 AVL9 CEP57 DCAF13 GRM2 CCR10 BICRAL CTU2 DDR2 LTAP1 HNRNPF CDK4 BTBD8 CDC26 CHI3L2 CISD1 CCDC167 CD180 CCDC97 CDC20 HSPB1 ERLIN1 CDKN2D BCAR3 CCNG2 CHCHD10 CD3G CD48 CCDC102A CHD1L BTG3 CHP1 CAMK1 CD82 MTPN CXCL3 CENPB CPAP CCR5 CEP128 COQ8A CORO6 CLPB CCDC32 DUSP2 COX8A CNPY3 COA3 CDKN2A CCDC71 CYB5R3 CCNG1 CNDP2 DRAM1 BMP2K BIN3 FAM149A CASP4 BTRC CLK3 CRLF1 CORO1A SERHL2 CATSPERE CCR4 CLDND1 CCDC18 CDC42EP2 CBX6 COPRS CYP51A1 CLEC4E DKK3 CD93 CDC42EP4 CIZ1 CD2 CD79A CDK18 DCAF17 DUSP16 EFHC2 CDK2 CKAP5 CAMK2D CNST CBX8 COG1 EIF5A2 CD300C COA7 CDC5L DACT1 BTF3 CHPF CCDC6 DCP1B COL5A2 BPHL CAMSAP2 CAVIN2 PPP2R5E C9orf72 CCNY GRK5 CD63 GADD45G CDC23 CELSR2 CTNNBIP1 CBLL1 DHRS11 COPS6 CCDC86 CCL20 CRTC3 CH25H CCDC71L COMMD3 CD5 CDCA5 CENPF CEPT1 COPS8 CIITA CEP152 CNOT3 CD7 CDC16 CASK FBXL13 CD160 CIC CEP63 CHORDC1 SLC27A4 CCNF CLOCK CYB5A CEP97 CLN6 CAND2 IL23A CCDC126 PRMT2IP BCL7B CCDC25 CEP162 CFAP184 CRYBG1 BCAP29 GLDC CD274 CTBP1 CRYBG3 CACNA1A CANT1 CBR4 CAP1 COX5A CBX4 CLDN12 CLIP3 CAPZB C2CD3 FAM78A CD248 CCNA2 CENPU CCL5 CDC42SE1 FERRY3 DNMBP DUSP6 DENND2D CTNS CD300LB CUX1 CD72 CCT3 CRIP1 CYFIP2 CDR2 CRTC2 BLVRA BACE1 CHSY1 C15orf61 CCNE1 CD164 CD2AP CNOT9 CHIC2 BLM CARD6 CDIP1 CD8A CACTIN CEP89 EVI2B CGRRF1 ATP7A ATP6V1D CASKIN2 ATP6V0C CERKL CERS6 CHD3 CHCHD7 CD47 HDIP1 CBFA2T2 CD53 CAPN7 CCR1 CUEDC2 CCDC88B GTPBP10 GTF3C1 EPSTI1 CYP4V2 DNAJA2 CYBB CYP1B1 BAZ2B CALU C18orf32 CD96 DOCK3 DPYSL4 CAPG DESI2 DBN1 CAT DMPK CYP2D6 F2RL2 CDIPT CCR6 C6orf120 COPS5 COMMD1 CD52 C12orf57 BCL11A CLSTN1 EPHA1 CD14 CEBPD DAP CDC14B CDC27 CIART CCP110 CDK1 DNAJB4 CFDP1 CRY1 CRIP2 CD74 DGKA EIF1AD C1orf115 CISH CNKSR2 CHD9 CFP CMTR1 DNAJA3 DCAF4 BRI3 CMTM7 COA5 DAZAP1 CNIH4 CSNK1E CDCA4 CALHM2 C6orf62 CX3CR1 CDKL2 CDADC1 CAPRIN2 CDK7 RHBDF2 CD58 GAS6 CXADR CASP6 CHRAC1 COXFA4L3 CD28 DNAL1 CHRNB1 CXCR6 CES4A EIF6 CENPH RLF CEP76 CDK10 CAV1 CD200 CDCA8 DHX29 SAMTOR EPHX1 CDK5RAP3 CD68 CPSF6 DNAJC17 CD83 CHST11 BCL2L13 C19orf38 CHERP DCAF5 CDCA3 CD44 CHD7 DHRS1 CLASRP CXCR2 CEBPZ COL6A2 FAAP100 CD27 BCAT1 DFFA CBX2 CRNKL1 CSNK1D CLIC4 CCDC171 CCDC88C CD1D CNBD2 BCOR CD6 CNOT6L CTPS2 CLBA1 DHRS13 DNAAF4 CCDC122 C12orf75 CEBPG CNOT8 CERK KDM5D CSTF3 C8orf82 COX6B1 CARHSP1 CD4 CNTRL CMKLR1 CCDC28A CAMK4 CHST15 CDKN1A PRAM1 CD69 CORO2A CHML BMF CBR1 CHPT1 CNP DNAJC1 CENPE BOLA1 CKAP2L COX16 COMMD9 CD3D CDT1 CINP CD38 CSRNP2 CCDC107 BUB1 CD40 CREBBP DOCK9 CNIH2 FBLN5 CELSR3 CHD1 CCT4 CENPS CAPNS1 CHST12 MISO1 CARD19 CD320 EML3 CCR2 COPA BAK1 BAG3 PPP1R16A CALCOCO2 CHAC2 CTDSP1 BATF GADD45A CD109 COX11 CST7 CHTF18 IRF6 CDC14A DNAJC3 CCDC138 CCND3 CDK5RAP2 C6orf89 CASP8 CLNS1A DPP3 CHPF2 CEP72 CA2 CLK4 CHMP7 CASP3 CHAF1A BNIP3L CCNL2 CNOT2 CBX3 CDKN2B CHAF1B FBXO36 PRDX3 DECR1 CCDC92 CLEC11A CCDC141 DHODH CIT CMTM3 AKAP19 RBM28 CCT6B CD9 BNIPL CXCL2 CNNM4 CENPA CALCRL CCNJ CALR CEP250 CSE1L CEP85 DHFR CENPO CDK6 COMMD6 COX17 CDC34 CKAP4 CCR9 CD84 CFH CDYL2 DDX5 BTLA CAPN2 CYC1 BMPR2 CARD11 BTD CDK11B CLP1 CEP164 E2F6 XTBD1 CDC42BPB DNAJC28 CDC25C CENPN CCDC34 DLX4 CPNE3 CDK5R1 CDK9 DCP1A CDC6 ERCC6 CKB BTBD3 CLEC2D
Column: BLOODA_ADV-2025-015894-mmc3.xlsx-Gene_Sets-Unnamed_25

Paper: PMC12305223 (part 3 of 27)
